Source: Rummagene, which extracts columns of genes from supplementary tables. Genes are given as human symbols even where the study used another organism, and not in the table's order.

Genes (13): AIF1, CASP1, CCL3, CD68, FCGR1A, GAPDH, IL1A, IL1B, NLRP3, PYCARD, TLR1, TLR2, TSC2
Column: ijms-26-07244.nxml-Table_2-Primer_Name

Paper: PMC12346552
